Paper: PMC7369130
Gene lists read by software from the paper's tables and supplementary files (Rummagene). Names were converted to human gene symbols, whatever the organism studied; row order is not kept.

Column: 335_2020_9832_MOESM1_ESM.docx-0-Gene_name
Caption: Supplementary file 1 (DOCX 62 kb)
Genes (87): A1BG ABCB9 ABCD1 ABLIM2 APBA1 ARFRP1 ARHGAP25 ASGR1 ASIC3 B4GALNT3 BCL2L10 BTG4 C10orf105 C6orf136 CCDC106 CCDC142 CELF3 CHD5 CIMIP1 CMBL COL5A1 CSF3 CYP21A2 DENND4B DNAJB1 DOCK4 DOLK EDN3 EFEMP2 ETV4 EXOC3L4 FAM117A FAM131A FGD2 FZR1 GARNL3 GAS2L1 GOT1L1 GPATCH2 GPR37L1 GRB10 GSTO1 HGFAC ICMT IFI30 IL12RB1 INPP5D KCND2 KCNF1 KCNH6 KLHL40 KLHL41 LAMP3 LRRC24 MAB21L4 MAL MAP2K2 MAP2K5 MPIG6B MRNIP MTCL1 PAXX PCDHA5 PIK3CD PLD6 PPP1R18 PROM2 RBM38 RGR RLBP1 SAPCD1 SEMA4G SH3TC2 SHROOM1 SNCG SOX15 SPEN SPMAP2 SRSF3 STAB2 TFR2 TICAM1 TMED1 TOPAZ1 TTC31 U2AF2 ZCCHC3

Column: 335_2020_9832_MOESM1_ESM.docx-1-Gene_name
Caption: Supplementary file 1 (DOCX 62 kb)
Genes (325): A4GALT ABTB3 ACTL7B ADAMTS5 ADGRA2 AJAP1 AK4 ALDH4A1 ALLC ALPI ALPK3 AMOTL2 ANKS1A AP1M2 AP2A1 APBA1 ARHGEF7 ASS1 ASXL1 ATCAY ATF6B BABAM1 BGN BHLHA15 BICRA C22orf15 CACNA1A CACNA1G CACNA1I CACNG6 CADM4 CALCOCO2 CAMK2G CARD9 CC2D1A CCDC124 CCDC86 CCDC88C CCER1 CCKBR CD248 CD5 CD93 CDH1 CDKN1A CELSR1 CHD5 CHRNE CMBL CNN1 COL14A1 COL18A1 COL5A3 COMP COMTD1 COXFA4L2 CPA2 CRX CRYBG2 CSMD1 CTSZ CUX2 CYP46A1 CYTIP DIPK1B DISP3 DLL3 DMRTC2 DNAH10 DNAH8 DOCK2 DOCK6 DOP1B DPEP3 DSCAML1 DVL3 EBF2 EFCAB6 EGF EML3 ENPP5 EPS8L2 ERCC6 ERF ESR2 ESRP2 EXOC3L2 EXOC3L4 FAM184B FARSA FAT2 FBLL1 FBN3 FBRSL1 FER1L5 FGD2 FHL2 FIGNL2 FLT4 FOXA2 FOXH1 FOXJ1 FSTL3 FZD5 FZR1 GABRA5 GIPR GLIS1 GNAS GPBAR1 GPR179 GPT GREB1 GSE1 GTF2F1 H3-3A H6PD HDAC5 HGFAC HMCN2 HOMER3 HOOK2 HOXD3 HSPBP1 HVCN1 ICAM5 ICMT IER2 IL2RB IQCH ISG20 ITGA2B JAK3 JSRP1 JUP KCNA1 KCNA5 KCNC3 KCNH4 KCNH6 KCP KCTD18 KDM4B KIRREL3 KLF4 KLHL10 KRTAP17-1 LAMA5 LAMC3 LAMP3 LDHD LEFTY2 LGR6 LHFPL4 LONP1 LRFN2 LRIT2 LTBP2 MAP2K2 MAP3K6 MATN1 MBOAT7 MEX3B MFSD12 MIDN MISP3 MKNK2 MN1 MOB3A MRM3 MS4A10 MTA2 MYBPC2 MYH14 MYO15A MYO9B MYOC MYPOP NAPSA NCOR2 NCR1 NFIX NGEF NHLRC1 NHSL3 NID2 NLRP3 NOP2 NOTCH4 NRTN NTF4 NTNG2 NXNL2 OAS3 OASL OTOF OTUD6A OXT PADI4 PALM3 PAXX PCDH1 PCDHA2 PCDHA5 PCDHGA2 PCDHGC3 PCLO PDE4B PDE8B PDLIM4 PDZRN4 PGLYRP1 PHKG1 PIK3CD PITPNM1 PKDREJ PLA2G2C PLBD2 PLCB2 PLCH2 PLD2 PLEKHA4 PLEKHG5 PLEKHG6 PLEKHH3 PLEKHM2 PLPP2 PLXNB3 PNCK PNMT POU5F1 PPARGC1B PPFIA3 PPL PPP1R18 PPP1R1B PPP1R9B PRDM12 PRPF19 PSMG1 PTGIR PTPN21 PVALB RAB3GAP2 RARA RASAL1 RASAL3 RASIP1 RBP3 REXO1 RFX1 RGS12 RLN3 ROM1 RPH3A RSPH6A SAPCD1 SBNO2 SH3TC1 SHC3 SHFL SLC12A9 SLC27A3 SLC2A6 SLC35E4 SLC39A8 SLC44A4 SLC46A2 SNAI1 SNCG SNRNP35 SPRYD4 SPTB SSUH2 STAC2 SYNM SYNPO2L SYT7 TBX2 TBX3 TBX6 TCF23 TECPR2 TEKTL1 TFPT THOC1 TIE1 TIMM29 TLE6 TMEM132B TMEM161A TMEM44 TMIE TMPRSS6 TMPRSS9 TNFRSF1B TNFRSF25 TNS3 TNXB TOPAZ1 TP73 TPRG1L TREML2 TRHR TRIM42 TRIOBP TRIP10 TRIP6 U2AF2 UAP1L1 ULK1 UNC13A USH2A WASF2 WIPF2 WNK2 XRCC1 YJEFN3 ZBTB47 ZC3H18 ZC3H4 ZDHHC3 ZFP57 ZNF414 ZNF513
